Paper: PMC12514248
Source: Rummagene, which extracts columns of genes from supplementary tables. Genes are given as human symbols even where the study used another organism, and not in the table's order.

Column: 41598_2025_19251_MOESM4_ESM.xlsx-Supplementary_Table_1-Unnamed_1
Genes (475): ABCA1, ABI3BP, ACD, ACKR1, AGER, AGO1, AGO2, AGO3, AGO4, AGR2, AGT, AIM2, AIMP2, AKT1, ANAPC1, ANAPC10, ANAPC11, ANAPC2, ANAPC4, ANAPC5, ANAPC7, ANXA5, APEX1, ARHGAP18, ASF1A, ASS1, ATF7IP, ATM, AURKB, B3GAT1, BACH1, BCL2, BCL2L1, BCL2L11, BIRC5, BMAL1, BMI1, BRAF, BRCA1, BRD7, BTG3, BUB1, BUB1B, CABIN1, CALCA, CALR, CAV1, CAVIN1, CBS, CBX2, CBX4, CBX6, CBX8, CCNA1, CCNA2, CCND1, CCNE1, CCNE2, CD44, CDC16, CDC23, CDC26, CDC27, CDC42, CDK1, CDK2, CDK4, CDK6, CDKN1A, CDKN1B, CDKN2A, CDKN2AIP, CDKN2B, CDKN2C, CDKN2D, CEBPB, CEBPG, CENPA, CHEK1, CIP2A, CKB, CLU, CNOT6, CNOT6L, CPEB1, CRTC1, CRTC2, CSNK2A1, CTNNAL1, CTSD, CTSZ, CXCL8, CXCR2, CYP3A4, DAXX, DEK, DKC1, DKK1, DNAJC2, DNM1L, DNMT3A, DPY30, DUSP4, DUSP6, E2F1, E2F2, E2F3, E2F7, ECRG4, EED, EEF1A1, EEF1B2, EGFR, EGR1, EHF, EHMT1, EHMT2, EIF5A, ELN, ENG, EP400, ERBB2, EREG, ERF, ERGIC2, ERRFI1, ESR2, ETS1, ETS2, EWSR1, EZH2, FANCD2, FGF2, FGFR2, FIS1, FOS, FOXA1, FOXA2, FOXA3, FOXM1, FOXO1, FZR1, G6PD, GADD45G, GAPDH, GJA1, GNAO1, GPI, GSK3B, GUCY2C, H2AB1, H2AC14, H2AC18, H2AC19, H2AC20, H2AC4, H2AC6, H2AC7, H2AC8, H2AX, H2AZ1, H2BC1, H2BC11, H2BC12, H2BC12L, H2BC13, H2BC14, H2BC15, H2BC17, H2BC21, H2BC26, H2BC3, H2BC5, H2BC9, H3-3A, H3-3B, H3-4, H3C1, H3C10, H3C11, H3C12, H3C13, H3C14, H3C15, H3C2, H3C3, H3C4, H3C6, H3C7, H3C8, H4C1, H4C11, H4C12, H4C13, H4C14, H4C15, H4C16, H4C2, H4C3, H4C4, H4C5, H4C6, H4C8, H4C9, HAVCR2, HBEGF, HDAC1, HELLS, HEPACAM, HIF1A, HIRA, HJURP, HMGA1, HMGA2, HNRNPA1, HRAS, HSPA1A, HSPA5, HSPA9, HSPB1, HYOU1, ID1, ID2, IDH1, IDO1, IFI16, IFNG, IGF1, IGF1R, IGFBP1, IGFBP3, IGFBP5, IGFBP7, IL12B, IL15, IL21, IL4, IL6, ILF3, ING1, IRF3, IRF5, IRF7, IRS1, ITGB4, JAK2, JDP2, JUN, KAT6A, KCNJ12, KDM2B, KDM6B, KIF2C, KIR2DL4, KIT, KL, KRAS, KRT5, LDLRAP1, LGALS9, LMNA, LMNB1, MAD2L1, MAD2L1BP, MAGEA2, MAML1, MAP2K1, MAP2K3, MAP2K4, MAP2K6, MAP2K7, MAP3K1, MAP3K5, MAP4K4, MAPK1, MAPK10, MAPK11, MAPK14, MAPK3, MAPK7, MAPK8, MAPK9, MAPKAPK2, MAPKAPK3, MAPKAPK5, MCL1, MCM3AP, MCRS1, MDM2, MECP2, MFN1, MIF, MINK1, MKNK1, MMP7, MORC3, MOV10, MRE11, MSN, MTOR, MXD1, MYBL2, MYC, NAMPT, NBN, NCAM1, NDN, NDRG1, NEK6, NFKB1, NINJ1, NOX4, NPTXR, NR1H2, NSMCE2, NTN4, OPA1, PARP1, PAX3, PBRM1, PCNA, PDGFB, PEBP1, PGD, PGR, PHB1, PHC1, PHC2, PHC3, PIAS4, PIK3CA, PIM1, PIN1, PLA2R1, PLAUR, PLK1, PML, PNPT1, POT1, POU2F1, PPARD, PPARG, PPM1D, PPP1R13B, PRG2, PRKAA2, PRKCD, PRKCI, PRKDC, PRL, PROX1, PSMB5, PSMD14, PTEN, RAC1, RAD50, RAF1, RAN, RASSF1, RB1, RBBP4, RBBP7, RBL1, RBL2, RBM38, RBP2, RBX1, RECQL4, RELA, RHOA, RING1, RIT1, RNASET2, RNF114, RNF2, RPL5, RPS27A, RPS6KA1, RPS6KA2, RPS6KA3, RPS6KA6, RRM1, RRM2, RXRB, S100A6, SATB1, SCMH1, SELENON, SENP1, SHC1, SIRT1, SIRT3, SIRT6, SKIL, SLC13A3, SLC16A7, SMAD1, SMAD2, SMAD3, SMAD4, SMAD5, SMAD6, SMAD7, SMAD9, SMARCA2, SMARCB1, SMC5, SMC6, SMURF2, SNAI1, SOD2, SOX5, SP1, SPINT2, SREBF1, SRF, SRSF1, SRSF3, STAT1, STAT3, STAT6, SUN1, SUZ12, TADA3, TAGLN, TBX2, TBX3, TCF3, TERF1, TERF2, TERF2IP, TERT, TFDP1, TGFB1, TGFB2, TINF2, TMEM140, TNF, TNFSF13, TNIK, TNRC6A, TNRC6B, TNRC6C, TOP1, TOPBP1, TP53, TP63, TP73, TRIM10, TSC22D1, TSLP, TWIST1, TXN, TYMS, UBA52, UBB, UBC, UBE2C, UBE2D1, UBE2E1, UBE3A, UBN1, UHRF1, ULK3, WNT16, WNT5A, WRN, YBX1, YPEL3, YY1, ZBTB7A, ZMAT3, ZMPSTE24, ZMYND11, ZNF148
